Paper: PMC7017781
Source: Rummagene, which extracts columns of genes from supplementary tables. Genes are given as human symbols even where the study used another organism, and not in the table's order.

Column: CGE-97-54-s001.docx-0-Gene
Caption: geography, cancer subtype and technique used in analysis. These frequencies are summarized in Table **S1**  TABLE S1 Frequency of variants in epithelial ovarian cancer susceptibility genes in ovarian cancer patients  Click here for additional data file
Genes (12): BARD1, BRCA2, TP53, BRIP1, RAD51C, RAD51D, ATM, MRC1, PALB2, CHEK2, BRCA1, NBN

Column: CGE-97-54-s002.docx-0-Gene
Caption: used in analysis. These frequencies are summarized in Table S1, cancer‐associated risks in Table **S2**  TABLE S2 Risk estimates of ovarian cancer associated with epithelial ovarian cancer susceptibility genes  Click here for additional data file
Genes (13): TP53, RAD51D, RAD51C, NBN, ATM, CHEK2, MRC1, BRCA2, BRIP1, MSH6, PALB2, BRCA1, BARD1

Column: CGE-97-54-s003.docx-0-Closest_Gene
Caption: for approximately 6.4% of the population's polygenic risk.128 These loci are listed in Table **S3**  TABLE S3 Single nucleotide polymorphisms identified in genome‐wide association studies associated with epithelial ovarian cancer risk  Click here for additional data file
Genes (28): ABO, CHMP4C, ATAD5, GPX6, BCL2L11, MAST4, GATAD2A, ANKLE1, LAMA3, HNF1B, RSPO1, PLEKHM1, RCCD1, MAPT, SKAP1, MLLT10, PAX8, HOXD3, SYNPO2, ARHGAP27, IFNL3, TTC28, ACOXL, TRIM61, SMC2, INCENP, WNT4, TERT

Column: CGE-97-54.nxml--Gene
Caption: Frequencies of pathogenic variants in high, moderate and low penetrance (commonly defined as ≥**1**)  Comparing frequency of EOC susceptibility genes in different populations and cumulative lifetime risk of ovarian cancerBRCA1BRCA2RAD51CRAD51DBRIP1PALB2BARD1CHEK2ATMNBNTP53MMR genesMSH2MLH1MSH6PMS2
Genes (15): RAD51C, MSH2, PMS2, PALB2, NBN, CHEK2, BRIP1, MLH1, BARD1, BRCA1, BRCA2, MSH6, RAD51D, ATM, TP53
